Paper: PMC12629158
Gene lists read by software from the paper's tables and supplementary files (Rummagene). Names were converted to human gene symbols, whatever the organism studied; row order is not kept.

Column: CBDV-22-e01077.nxml-TABLE_5-Down_regulation
Genes (9): SOD2, EBLN2, MSANTD3, FZD2, HTRA2, BIRC2, AP5Z1, PARP1, ZBTB10

Column: CBDV-22-e01077.nxml-TABLE_5-Unnamed_4
Genes (10): ACE2, SULT1A1, IDNK, PWP1, LRG1, ADD1, COX10, CHML, HK2, PARP1
